Paper: PMC12723107
Gene lists read by software from the paper's tables and supplementary files (Rummagene). Names were converted to human gene symbols, whatever the organism studied; row order is not kept.

Column: ajc-29-12-701.nxml-Table_1-Gene_Symbol
Genes (99): SIRT1, MMP9, MT-CO2, PTX3, CD36, LEP, TNFRSF11B, CCHCR1, ESR2, CDKN2A, TNF, DPP4, MPO, CD40LG, SERPINE1, ICOSLG, ADIPOQ, PTGS2, LCN2, LGALS3, LPA, BDNF, CHI3L1, S100A12, PIK3CA, NR3C1, GRK2, ALB, AKT1, SOST, MTHFR, IL17A, AGER, TLR4, PTGS1, IL6, IL6R, CXCL12, TGFB1, PIK3CG, S100A9, NOS2, ALOX5, GLP1R, CX3CR1, MBL2, PON1, IL18, ADM, MMP2, IL33, IL1A, SELE, CRP, PLA2G2A, PLG, CP, DLG2, IL1B, PIK3CD, FTO, NLRP3, CCR6, STAT3, ACTB, CXCL8, SPP1, VDR, HP, CD14, ICAM1, HSD11B1, BANK1, RETN, HSPD1, NAMPT, SAA1, ACE, PPARG, F2, GCG, IL10, GABPA, NFKBIA, NOS3, PIK3CB, PRDM16, IGF1, HIF1A, ANGPT2, VCAM1, CCL2, BGLAP, VEGFA, TLR2, COL4A1, SERPINA3, NFE2L2, ESR1

Column: ajc-29-12-701.nxml-Table_3-Gene_Symbol
Genes (42): IL2, CCL20, SYK, MAPK1, MAPK8, CCR3, IFNG, CXCL2, JAK3, CHUK, CXCL1, CCR2, NFKB1, CCL3, CCR5, CD86, LOC102723407, JUN, MAPK3, STAT1, CD28, CCR1, CCL5, CD40, CD80, JAK1, CCR7, PTPN11, EGFR, CTLA4, CXCR4, CCL4, FN1, CD44, RELA, CSF2, CD4, ITGAM, MYD88, IL4, CXCL10, JAK2
